Source: Rummagene, which extracts columns of genes from supplementary tables. Genes are given as human symbols even where the study used another organism, and not in the table's order.

Genes (41): ABCB1 ABCC6 ABCG1 ACKR3 ANPEP CDKN2B CNRIP1 CYGB DUSP10 FIBIN FLI1 FZD10 GNG4 HSD17B2 IFI27 ITGB2 KCTD12 KRT81 LUM MMP1 MMP7 MTA1 NFE2 NTSR1 PAGE1 PDE1A PLAC8 PLS1 PRKAR2B PYCARD RERG ROR2 RTN1 SDR16C5 SERPINB10 SERPINB2 SOCS2 STEAP4 TCEA3 TNFSF10 TRPC7
Column: ol-13-06-4077.nxml--Gene
Caption: significant sequences of fold change, the differences in the mRNA expression of 42 genes (**Table III**)  Differential expression of genes of H446 cells vs. H446/EP cellsABCC6CDKN2BIFI27MMP7ABCB1HSD17B2RTN1TNFSF10SOCS2NFE2FIBINFZD10PYCARDCNRIP1KCTD12GNG4TRPC7TCEA3FLI1MTA1ITGB2ANPEPPLAC8LUMMMP1ROR2NTSR1SERPINB2PDE1ADUSP10SERPINB10PLS1SDR16C5PRKAR2BPAGE1ABCG1CYGBCXCR7STEAP4RERGKRT81

Paper: PMC5452998
